Gene lists read by software from the paper's tables and supplementary files (Rummagene). Names were converted to human gene symbols, whatever the organism studied; row order is not kept.

Genes (7): VEGFA, EGF, CCL2, IL2, IL10, IL4, IL6
Column: 421_2021_Article_4635.nxml--Cytokine
Caption: Of the 1**2**  Cytokine marker state at baseline for young (n = 11) and older (n = 9)EGFIL-1aIL-1bIL-2IL-4IL-6IL-8IL-10IFN-γMCP-1TNFαVEGF

Paper: PMC8192388
